Paper: PMC10540453
Source: Rummagene, which extracts columns of genes from supplementary tables. Genes are given as human symbols even where the study used another organism, and not in the table's order.

Column: 13058_2023_1719_MOESM2_ESM.xlsx-BC360_Signatures-Apoptosis
Caption: Archived formalin-fixed paraffin-embedded (FFPE) breast tumor tissues from n = 5**2**  Additional file 2. Genes included in the gene expression signatures
Genes (5): BBC3, BAD, BAX, AXIN1, BCL2L1

Column: 13058_2023_1719_MOESM2_ESM.xlsx-BC360_Signatures-Cell_Adhesion
Caption: Archived formalin-fixed paraffin-embedded (FFPE) breast tumor tissues from n = 5**2**  Additional file 2. Genes included in the gene expression signatures
Genes (6): CLDN7, CLDN4, CLDN3, CDH1, CLDN1, OCLN
